Paper: PMC10772457 (part 11 of 14)
Source: Rummagene, which extracts columns of genes from supplementary tables. Genes are given as human symbols even where the study used another organism, and not in the table's order.

Column: mmc7.xlsx-DEGs_-_IFN_stim_vs_unstim-DEG_-_36h_vs_0h_-_in_Monocytes_and_DCs
Genes (1445): ABCD1, ABCE1, ABHD12, ABHD17C, ABHD2, ABI1, ABTB2, ACIN1, ACOD1, ACOT9, ACOX1, ACP2, ACSL1, ACTB, ACTG1, ACTN1, ACTR2, ACTR3, ADA2, ADAM10, ADAM19, ADAMDEC1, ADAP2, ADAR, ADGRE2, ADK, ADM, ADORA2A, ADPGK, ADPRS, AEN, AFF1, AGRN, AHCYL1, AHNAK, AIDA, AIF1, AIFM2, AIM2, AK8, AKAP13, AKAP9, AKR1A1, AKT1S1, ALDH2, ALKBH7, ALOX5AP, AMDHD2, ANKLE2, ANKRD1, ANKRD22, ANTKMT, ANTXR2, ANXA11, ANXA2, ANXA4, AP1S2, AP2S1, AP5B1, APBB1IP, APEX1, APLP2, APOBEC3A, APOBEC3B, APOBEC3C, APOBEC3G, APOL2, APOL3, APOL4, APOL6, APP, APRT, ARAP2, ARHGAP18, ARHGAP22, ARHGAP25, ARHGAP26, ARHGAP45, ARHGDIB, ARHGEF11, ARHGEF3, ARID4B, ARID5A, ARID5B, ARL5B, ARL6IP4, ARL8A, ARL8B, ARNT2, ARPC1B, ARPC2, ARPC3, ARPP19, ARRB2, ARRDC4, ASAH1, ASAP1, ATF3, ATF5, ATG12, ATOX1, ATP13A3, ATP1A1, ATP5F1A, ATP5F1B, ATP5F1D, ATP5F1E, ATP5IF1, ATP5MC1, ATP5MC2, ATP5MC3, ATP5ME, ATP5MF, ATP5MG, ATP5MJ, ATP5MK, ATP5PB, ATP5PD, ATP5PF, ATP5PO, ATP6AP1, ATP6AP2, ATP6V0A1, ATP6V0A2, ATP6V0B, ATP6V0C, ATP6V1B2, ATP6V1H, ATRAID, ATXN1, ATXN7L1, AZI2, B3GNT2, B4GALT5, BAALC, BACH1, BAG1, BANF1, BANP, BASP1, BAX, BAZ1A, BBC3, BBX, BCAP31, BCL2, BCL2A1, BCL2L13, BCL2L14, BCL6, BHLHE41, BIRC2, BIRC3, BLOC1S2, BLTP1, BLVRA, BLZF1, BMAL2, BRCA2, BRD2, BRIP1, BST1, BST2, BTG1, BTG2, BTG3, BTN2A1, BTN3A3, BUD31, C12orf57, C17orf67, C1GALT1, C1QA, C1QB, C1QBP, C1orf122, C1orf162, C1orf54, C1orf56, C3AR1, C3orf38, C5AR1, C6orf62, CA2, CAB39, CALHM6, CALM1, CALM2, CALM3, CALR, CALU, CAMK1, CAMKK2, CAPG, CASP3, CASS4, CAST, CBR1, CBX6, CCDC88C, CCL1, CCL13, CCL19, CCL24, CCL4, CCL4L2, CCL5, CCL8, CCM2, CCND2, CCNI, CCNK, CCNL1, CCPG1, CCR1, CCR2, CCR5, CCR7, CCRL2, CD14, CD164, CD1E, CD209, CD274, CD2AP, CD300LF, CD302, CD36, CD38, CD44, CD46, CD48, CD52, CD53, CD58, CD59, CD68, CD74, CD80, CD81, CD82, CD83, CD9, CDA, CDC37, CDC42EP2, CDC50A, CDKN1A, CDKN1C, CDS2, CEBPA, CELF1, CELF2, CEMIP, CEP170, CEP350, CEP63, CFB, CFD, CFL1, CFLAR, CGAS, CHCHD10, CHD2, CHI3L1, CHMP2A, CHMP5, CHST12, CHST2, CHST7, CIB1, CIITA, CIRSR, CKAP4, CKB, CKLF, CLEC10A, CLEC2D, CLEC4A, CLEC5A, CLEC6A, CLEC7A, CLIC2, CLN5, CLTB, CLTC, CMIP, CMKLR1, CMPK2, CMTR1, CNP, COA1, COLGALT1, COMMD6, CORO1A, COTL1, COX4I1, COX5B, COX6A1, COX6B1, COX6C, COX7A2, COX7B, COX7C, COX8A, COXFA4, CPAP, CPD, CPEB2, CPM, CPPED1, CPQ, CPVL, CREBRF, CREG1, CREM, CRIM1, CRIP1, CSF1, CSF1R, CSF2RA, CSRNP1, CSTA, CSTB, CTNNBL1, CTSB, CTSC, CTSD, CTSH, CTSL, CTSS, CUL1, CXCL1, CXCL10, CXCL11, CXCL16, CXCL3, CXCL5, CXCL8, CXCL9, CXCR4, CYB561A3, CYB5A, CYB5R4, CYBA, CYBB, CYCS, CYFIP1, CYP1B1, CYRIA, CYTH1, CYTIP, DAB2, DAD1, DAPP1, DCK, DCP1A, DDB2, DDHD1, DDIT3, DDX21, DDX60, DDX60L, DENND1B, DGKE, DHRS4, DHRS4L2, DHX58, DIAPH1, DLGAP4, DMXL1, DMXL2, DNAJA1, DNAJC10, DNAJC3, DNAJC5B, DNMT1, DNPH1, DOCK2, DOCK5, DOK3, DOP1A, DPYD, DRAM1, DSE, DSTN, DTX3L, DUSP1, DUSP23, DUSP5, DYNLT1, EBI3, EDN1, EEF1A1, EEF1B2, EEF1D, EEF1G, EGR2, EHD4, EI24, EIF2AK2, EIF2S3, EIF3K, EIF3L, EIF4A2, EIF4EBP1, EIF4G3, EIF5, ELF1, ELF4, ELOB, EML4, ENTPD1, EPB41L3, EPRS1, EPS15, EPSTI1, ERGIC1, ERP44, ETHE1, ETS2, ETV3, ETV7, EVA1B, EVI2A, EVI2B, EVL, F11R, F3, FABP5, FAM120A, FAM177A1, FAM20C, FAR1, FAS, FAU, FBP1, FBXL5, FBXO6, FBXO7, FBXW5, FCER1G, FCER2, FCGR1A, FCGR2A, FCGR2B, FCGR3A, FCGRT, FCN1, FDX1, FFAR2, FGD2, FIS1, FKBP1A, FKBP5, FLOT1, FLT1, FMR1, FNBP1, FNBP4, FNDC3B, FNIP2, FOS, FOXN2, FOXN3, FOXO3, FPR1, FPR2, FPR3, FSCN1, FTH1, FTL, FUOM, FURIN, FUT4, FXYD5, FYTTD1, G0S2, G3BP1, GABARAP, GADD45A, GADD45B, GALNT1, GAPDH, GAPT, GAS7, GBP1, GBP2, GBP3, GBP4, GCC2, GCH1, GDF15, GGCT, GHITM, GIMAP4, GIMAP5, GIMAP6, GIMAP7, GIMAP8, GJB2, GK, GLIPR1, GLRX, GM2A, GMFG, GMPR, GNA13, GNAQ, GNG10, GNPTAB, GOLGA4, GOLIM4, GPAT3, GPBP1, GPD2, GPI, GPNMB, GPR132, GPR137B, GPR155, GPR157, GPR183, GPR65, GPR68, GPR84, GRINA, GRK6, GRN, GRSF1, GSN, GSTP1, GTF2B, GTF2H3, GTF3A, GTPBP1, GTPBP2, GZMA, H1-0, H1-10, H2AC6, H3-3A, H3-3B, HACD4, HAVCR2, HBEGF, HCK, HCLS1, HCST, HELB, HELZ2, HERC5, HERC6, HES4, HESX1, HIGD2A, HINT1, HIP1, HIPK2, HLA-A, HLA-B, HLA-C, HLA-DMA, HLA-DMB, HLA-DOB, HLA-DPA1, HLA-DPB1, HLA-DQB1, HLA-DRA, HLA-DRB1, HLA-DRB5, HLA-E, HLA-F, HMG20B, HMGB1, HMOX1, HNMT, HNRNPA1, HNRNPM, HSD11B1, HSD17B10, HSH2D, HSP90AA1, HSP90B1, HSPA1A, HSPA1B, HSPA8, HSPB1, ICAM1, IDO1, IDO2, IER2, IER3, IER5, IFI16, IFI27, IFI27L2, IFI35, IFI44, IFI44L, IFI6, IFIH1, IFIT1, IFIT2, IFIT3, IFIT5, IFITM1, IFITM2, IFITM3, IFNGR1, IGFBP4, IGSF6, IL10RA, IL10RB, IL15, IL15RA, IL17RA, IL1A, IL1B, IL1RN, IL27, IL2RA, IL2RG, IL3RA, IL4I1, IL6, IL6R, INHBA, IQGAP2, IRF2, IRF2BP2, IRF4, IRF7, IRF8, IRF9, ISG15, ISG20, ISOC2, ITGAL, ITGAM, ITGAX, ITGB1, ITGB2, ITGB8, ITPR2, JADE2, JAK2, JAML, JMJD1C, JPT1, JTB, JUN, JUNB, KCNN4, KDM2A, KDM2B, KDM6A, KIAA0040, KLF3, KLF6, KLHDC7B, KLHL6, KPNA4, KYNU, LAGE3, LAMP1, LAMP2, LAMP3, LAMTOR4, LAPTM5, LARP1, LARP7, LARS1, LAT2, LCP1, LCP2, LDLR, LGALS1, LGALS2, LGALS3BP, LGALS9, LGMN, LHFPL2, LILRA2, LILRB4, LIMK1, LIMS1, LMNA, LMNB1, LPAR6, LPCAT2, LPGAT1, LPP, LRP1, LRRC8C, LRRFIP1, LRRFIP2, LRRK2, LSM4, LSM6, LSM7, LSP1, LSS, LST1, LTA4H, LTB, LY6E, LY75, LY96, LYN, LYPLA1, LYZ, MACF1, MAFG, MAML2, MAN2B1, MAP3K13, MAP4K4, MARCHF1, MARCKS, MARCKSL1, MASTL, MCEMP1, MCL1, MCOLN2, MCRIP2, MDH2, MDK, MDM2, MECP2, MED10, MED13, MEFV, MESD, MGAT1, MGLL, MGST1, MIA3, MICOS10, MICOS13, MIER1, MIF, MLEC, MLLT6, MMP9, MNDA, MOB1B, MOB3B, MORC3, MOV10, MPP1, MRC1, MRPL23, MRPL4, MRPL44, MRPL51, MRPL52, MRPS15, MSC, MSR1, MT-ATP6, MT-CO3, MT-CYB, MT-ND3, MT-ND4, MT-ND4L, MT-ND5, MT1F, MT1X, MTDH, MX1, MX2, MYH9, MYL6, MYO1E, MYO1G, MYO9B, MYOF, MZT2B, N4BP1, N4BP2L1, N4BP2L2, NAA20, NAA25, NAA38, NABP1, NACA, NADK, NAGA, NAMPT, NAPA, NARS1, NBN, NBPF19, NCF2, NCK1, NCKAP1L, NCOA2, NCOA7, NDRG1, NDRG2, NDUFA1, NDUFA13, NDUFA2, NDUFA3, NDUFA5, NDUFA6, NDUFA7, NDUFAB1, NDUFB1, NDUFB10, NDUFB11, NDUFB2, NDUFB3, NDUFB5, NDUFB6, NDUFB7, NDUFB8, NDUFC1, NDUFS3, NDUFS5, NDUFS6, NDUFS7, NDUFS8, NDUFV2, NECAP2, NECTIN2, NEK6, NEURL3, NEXN, NFE2L2, NFKB1, NFKB2, NFKBIA, NIBAN1, NIBAN2, NINJ1, NLRC5, NMB, NME1, NME2, NMI, NOP10, NPC2, NPL, NPM1, NR1H3, NR3C1, NR4A3, NRIP1, NRP1, NRP2, NT5C3A, NUB1, NUP62, NUPR1, OAS1, OAS2, OAS3, OASL, OAZ1, OAZ2, ODF2L, OGA, OGFRL1, OLR1, OPTN, OSBPL1A, OSBPL9, OSER1, OSTC, OTOF, P2RX4, P2RX7, P2RY13, PABPC1, PAK1, PALM2AKAP2, PAPSS1, PARK7, PARP10, PARP12, PARP14, PARP8, PARP9, PCBP1, PCGF5, PCNA, PDCD1LG2, PDE4B, PDE4DIP, PDE7A, PDGFRL, PDLIM7, PDXK, PELI1, PET100, PFDN5, PFKFB3, PFN1, PGAP1, PGK1, PGLS, PHACTR4, PHF11, PHPT1, PI4K2B, PIAS1, PIK3R5, PILRA, PIM1, PIM3, PKM, PKN2, PLA2G7, PLAC8, PLAUR, PLBD1, PLD3, PLEKHA2, PLEKHM2, PLEKHO2, PLP2, PLSCR1, PLXDC2, PLXNC1, PMAIP1, PML, PNPT1, PNRC1, PNRC2, POLD4, POLR2A, POLR2L, POU2F2, PPA1, PPARGC1B, PPIA, PPIP5K2, PPM1K, PPM1M, PPM1N, PPP1R14B, PPP1R15A, PPP1R18, PPP2R2A, PPP3CA, PPT1, PRCP, PRDX1, PRDX3, PRDX5, PRELID1, PREX1, PRKAG2, PRKAR1A, PRKCB, PRKCD, PRKDC, PRLR, PRPF8, PRR13, PRRG4, PSMA2, PSMA4, PSMA6, PSMB3, PSME2, PSTPIP2, PTAFR, PTBP3, PTGER2, PTGER4, PTGIR, PTK2B, PTMA, PTPN12, PTPN6, PTPRC, PXK, PYCARD, QPCT, QSOX1, RAB10, RAB11FIP1, RAB20, RAB29, RAB31, RAB8A, RAB8B, RAB9A, RABGAP1L, RAC2, RACK1, RAP1A, RAP2B, RAPGEF2, RASAL2, RASGEF1B, RASGRP3, RBBP6, RBCK1, RBM3, RBM43, RBM47, RBMS1, RBPJ, RCN1, RCSD1, RDX, REL, RELA, RELB, RFTN1, RGCC, RGL1, RGS10, RHBDD2, RHOF, RHOQ, RHOU, RICTOR, RIGI, RIN2, RIPK1, RIPK2, RIT1, RNF114, RNF115, RNF19B, RNF213, RPL10, RPL10A, RPL11, RPL13, RPL13A, RPL14, RPL15, RPL17, RPL18, RPL18A, RPL19, RPL21, RPL22, RPL22L1, RPL23, RPL23A, RPL24, RPL26, RPL27, RPL27A, RPL28, RPL29, RPL3, RPL30, RPL32, RPL34, RPL35, RPL35A, RPL36A, RPL36AL, RPL37, RPL37A, RPL38, RPL39, RPL4, RPL41, RPL5, RPL6, RPL7, RPL7A, RPL8, RPL9, RPLP0, RPLP2, RPN2, RPS10, RPS11, RPS12, RPS13, RPS14, RPS15A, RPS16, RPS17, RPS18, RPS2, RPS21, RPS23, RPS25, RPS26, RPS27, RPS27A, RPS27L, RPS28, RPS29, RPS3, RPS3A, RPS4X, RPS4Y1, RPS5, RPS6, RPS6KA1, RPS7, RPS8, RPS9, RPSA, RRAGC, RRM2B, RSAD2, RSF1, RSRP1, RTCB, RTN1, RTP4, RUBCN, RUFY3, RUNX2, RUNX3, S100A10, S100A12, S100A4, S100A6, S100A8, S100A9, SAMD4A, SAMD9, SAMD9L, SAMHD1, SAMSN1, SAP18, SAP30BP, SAT1, SCARB2, SCIMP, SCIN, SCO2, SDC2, SDCBP, SDF2L1, SDHC, SDS, SEC11C, SEC22B, SECTM1, SELENOF, SELENOH, SELENOO, SELENOS, SELL, SEMA4A, SEPTIN9, SERF2, SERPINA1, SERPINB1, SERPINB2, SERPINB9, SERPINE1, SERPING1, SET, SETD3, SETDB2, SGK1, SGK3, SGTB, SH3BGRL, SH3BGRL3, SH3BP5, SHFL, SIGLEC1, SIGLEC10, SIGLEC7, SIKE1, SINHCAF, SKAP2, SKIL, SLA, SLAMF7, SLAMF8, SLC11A1, SLC15A3, SLC15A4, SLC16A3, SLC16A6, SLC1A3, SLC1A4, SLC1A5, SLC23A2, SLC25A28, SLC25A3, SLC25A40, SLC25A5, SLC25A6, SLC27A3, SLC2A3, SLC31A2, SLC35E3, SLC38A5, SLC39A8, SLC4A7, SLC7A11, SLCO5A1, SLFN12, SLFN5, SMAD7, SMCHD1, SMCO4, SMCR8, SMDT1, SMG1, SMIM30, SNAP23, SNN, SNRPD2, SNRPF, SNW1, SNX10, SNX11, SNX6, SOAT1, SOCS2, SOCS3, SOD2, SORL1, SORT1, SOS1, SP100, SP110, SP140, SPAG9, SPART, SPATS2L, SPG11, SPG21, SPHK1, SPINT2, SPN, SPP1, SPPL2A, SPRED1, SPTLC2, SQOR, SQSTM1, SRC, SRD5A1, SRGAP2, SRGAP2B, SRGAP2C, SRGN, SRSF4, SRSF9, SSB, SSTR2, ST3GAL1, ST3GAL5, ST8SIA4, STARD4, STAT2, STAT3, STAT5A, STAT6, STEAP4, STIMATE, STK17A, STK4, STMP1, STOML1, STX11, STX16, STX17, SUB1, SUCNR1, SWAP70, SYNGR2, SYNPO2, TAB2, TAGLN2, TANK, TAP1, TBC1D1, TBC1D2, TBL1XR1, TBXAS1, TCF7L2, TCN2, TDP2, TDRD7, TENT2, TENT4A, TENT5A, TFEC, TFRC, TGFB1, TGFBI, TGFBR1, TGFBR2, TGM1, TGOLN2, THEMIS2, TIMM10, TIMP1, TJP2, TLE5, TLK2, TLN1, TLR8, TMA7, TMBIM1, TMBIM4, TMED10, TMEM106A, TMEM123, TMEM140, TMEM147, TMEM170A, TMEM205, TMEM208, TMEM256, TMEM258, TMEM268, TMEM35B, TMEM50A, TMSB10, TMSB4X, TMX1, TNF, TNFAIP2, TNFAIP3, TNFAIP6, TNFAIP8, TNFRSF1B, TNFRSF9, TNFSF10, TNFSF13, TNFSF13B, TNIP2, TNIP3, TNK2, TNKS2, TOMM22, TOMM6, TOMM7, TOP1, TOP2B, TOR1B, TPI1, TPM4, TPT1, TRADD, TRAF1, TRAF5, TRAFD1, TRANK1, TRAPPC5, TRIM14, TRIM21, TRIM22, TRIM25, TRIM26, TRIM33, TRIM38, TRIM5, TRIM56, TRPC4AP, TRPM7, TSC22D1, TSPAN3, TSPAN33, TSPO, TTC3, TTYH2, TUBA1C, TUBB2A, TUFM, TVP23A, TWF2, TXN, TXNDC17, TXNRD1, UBA52, UBC, UBE2A, UBE2B, UBE2L6, UBE2S, UBE2Z, UBL5, UBQLN2, UCP2, UGCG, UNC93B1, UPB1, UPP1, UQCR10, UQCR11, UQCRB, UQCRH, UQCRQ, USF2, USP15, USP18, USP25, UVRAG, VAC14, VAMP8, VASH1, VASP, VAV1, VIM, VPS28, VRK2, VSIR, WAC, WAS, WASHC2A, WASHC2C, WDFY1, WIPF1, WTAP, XAF1, XBP1, XPC, XPO1, XRN1, YBX1, YEATS2, YPEL5, ZBED1, ZBED11, ZBP1, ZC3H12C, ZC3HAV1, ZCCHC2, ZEB2, ZFAND2A, ZFP36, ZFP36L1, ZMIZ1, ZMIZ2, ZNF106, ZNF267, ZNF277, ZNF622, ZNFX1, ZNRF2, ZYX

Column: mmc7.xlsx-SAVI_signature-Final_Signature
Genes (18): ADRB2, ANKRD28, ANXA1, AQP9, IL1B, JARID2, KLF4, OTUD1, PLAUR, PTGS2, PTX3, SELENOK, TGIF1, TREM1, TSC22D2, ZBTB43, ZFP36L2, ZNF503

Column: mmc4.xlsx-DEGs_allPBMCs-All_PBMCs
Caption: and EIF2 responses were inhibited in all populations in a time-dependent manner (Figure S2D; **Table S3**)  Table S3. Differentially expressed genes lists in IFN dataset (All timepoints vs. 0 h in all PBMCs), related to Figure 2
Genes (606): ACO1, ADAR, AFF1, AKAP13, ANKFY1, ANKRD13D, ANP32A, ANP32B, ANXA1, ANXA2R, APOL1, APOL2, APOL6, ARAP2, ARHGAP25, ARHGAP30, ARHGDIB, ARHGEF3, ARID4A, ARID5A, ARL4C, ARLN, ARPC5L, ARRDC2, ATF3, AZI2, B3GNT2, B4GALT4, BAG1, BATF, BAZ1A, BCL11B, BCL2L14, BCL9L, BIRC3, BLZF1, BRCA2, BST2, BTG1, BTG2, BTG3, C16orf54, C19orf53, C1GALT1, C21orf91, C3AR1, C6orf62, C9orf78, CACNA1A, CACYBP, CALM1, CARD16, CASP1, CASP10, CASP3, CASP4, CASP7, CASP8, CCDC107, CCDC71L, CCL4, CCL8, CCM2, CCNL1, CCT3, CD164, CD2, CD226, CD27, CD274, CD38, CD3G, CD47, CD48, CD52, CD69, CD79B, CDC42SE1, CDK2AP2, CDKN1B, CDV3, CEBPD, CFLAR, CGAS, CHD2, CHMP5, CHMP7, CHST12, CISH, CLEC2B, CLIC1, CMPK2, CNBP, CNDP2, CNN2, CNP, CORO1A, CREBRF, CREM, CSRNP1, CTDSP1, CTSB, CTSC, CXCL10, CXCL8, CXCL9, CXCR4, CXXC5, CYLD, CYP1B1, CYTIP, DAPP1, DDIT3, DDX24, DDX3X, DDX60, DDX60L, DERL1, DGLUCY, DHX58, DNAJA1, DNAJC15, DOP1A, DRAP1, DTX3L, DUSP2, DUSP5, DYNLL1, DYNLT1, EEIG1, EHD1, EHD4, EIF2AK2, EIF4A1, EIF4E3, EIF5, ELF1, ELF2, EMC2, EMP3, ENDOD1, EPM2AIP1, EPSTI1, ERAP2, ETNK1, ETS1, ETV7, EVI2A, EVI2B, EVL, FAS, FASLG, FBXO6, FCMR, FCRL3, FEM1C, FHL3, FMNL1, FRMD4B, FTL, GABARAP, GADD45B, GADD45GIP1, GBP1, GBP2, GBP3, GBP4, GBP5, GCA, GCH1, GCNT2, GIMAP2, GIMAP4, GIMAP7, GIMAP8, GLRX, GNAS, GNB4, GNG10, GNG5, GNLY, GPBP1, GPR155, GPR171, GPR174, GPR180, GPR183, GRIP1, GSTK1, GTF2B, GZMK, H1-10, H1-2, H1-3, H1-4, H2AC20, H3-3B, H4C3, HAUS3, HELB, HELZ2, HERC5, HERC6, HERPUD1, HERPUD2, HEXD, HIF1A, HLA-DMB, HLA-DQA1, HM13, HMGN1, HNRNPAB, HNRNPF, HNRNPU, HSH2D, HSP90AA1, HSP90AB1, HSPA5, HSPD1, HSPE1, HSPH1, ID2, ID3, IDI1, IER3, IER5, IFI16, IFI35, IFI44, IFI44L, IFI6, IFIH1, IFIT1, IFIT2, IFIT3, IFIT5, IFITM1, IFITM2, IFITM3, IFNG, IKZF1, IL15RA, IL16, IL18RAP, IL1RN, IL27RA, IL7R, IMP3, IPCEF1, IRF1, IRF2, IRF2BP2, IRF4, IRF7, IRF9, ISG15, ISG20, JUN, JUNB, JUND, KANSL1, KARS1, KDM5B, KDSR, KIAA0040, KLF13, KLF2, KLF3, KLF6, KLHL24, KMT2A, KPNA5, KPNB1, L3MBTL3, LACTB, LAG3, LAMP3, LAP3, LAT, LBH, LDHB, LEPROTL1, LFNG, LGALS8, LGALS9, LIMD2, LMO4, LNPEP, LPAR6, LPIN2, LRRN3, LSM10, LTB, LY6E, MAF, MAML2, MAP3K8, MAT2B, MBNL1, MBP, MCOLN2, ME2, MIA3, MID1IP1, MIDN, MIER1, MKNK2, MKRN1, MLKL, MLLT6, MNDA, MOB3A, MORC3, MRFAP1L1, MRPL17, MRPL18, MRPL34, MRPL41, MRPL57, MRPS34, MRPS6, MS4A1, MSL3, MT2A, MTERF4, MTRFR, MX1, MX2, MYD88, MYL12A, MYO1F, N4BP1, N4BP2L2, NABP1, NAMPT, NARF, NBN, NCK1, NCOA7, NCOR2, NDUFA12, NDUFA6, NDUFA9, NEXN, NFIL3, NFKBIZ, NHERF1, NIFK, NMI, NOP10, NOP56, NSD1, NT5C3A, NTNG2, NUB1, NUFIP2, OAS1, OAS2, OAS3, OASL, ODF2L, OGFR, ORAI1, PA2G4, PABIR3, PALM2AKAP2, PARP11, PARP12, PARP14, PARP8, PARP9, PASK, PCF11, PCGF5, PCSK7, PDE4B, PDE7A, PGAP1, PHF11, PHF23, PI4K2B, PIK3IP1, PLAAT4, PLEKHA1, PLEKHO1, PLSCR1, PMAIP1, PML, PNPT1, POU2F2, PPM1K, PPP1CA, PPP1R2, PPP2R2A, PRDM1, PRF1, PRKAG2, PRPF38B, PSMA2, PSMA3, PSMA4, PSMA6, PSMA7, PSMB8, PSMB9, PTGER4, PTGES3, PTPN2, PTPN7, PTPRE, PURA, RAB27B, RAB29, RAN, RAPGEF6, RASGEF1B, RASGRP3, RASSF5, RBBP6, RBCK1, RBM38, RBM39, RBM43, RBM7, RCSD1, RDH14, REL, REST, RGCC, RGS1, RGS10, RHOF, RHOG, RHOH, RIGI, RIPK1, RIPK2, RIPOR2, RNF125, RNF149, RNF168, RNF19A, RNF213, RORA, RPL13A, RPL23, RPL31, RPS10, RPS11, RPS17, RPS19BP1, RPS20, RPS26, RPS27L, RSAD2, RSL1D1, RSRP1, RTP4, S1PR1, S1PR4, S1PR5, SAMD9, SAMD9L, SAMHD1, SARAF, SASH3, SAT1, SBDS, SCARB2, SCLT1, SCML4, SCYL3, SERPINB1, SERPINB9, SET, SETX, SF1, SFT2D2, SH3GLB1, SHFL, SIDT1, SLAMF7, SLBP, SLC39A10, SLC5A3, SLC71A1, SLFN12, SLFN12L, SLFN5, SNU13, SNX6, SOBP, SOCS1, SP100, SP110, SP140, SP140L, SPATA1, SPATA13, SPATS2L, SPPL2A, SPTLC2, SQSTM1, SRGAP2, SRGN, SRSF3, ST3GAL5, STAP1, STAT1, STAT2, STAU1, STIP1, STK17A, STOM, STX11, STX17, STX7, SUB1, SYNE1, TAGLN2, TANK, TAP1, TAPBP, TARBP1, TASL, TBC1D1, TBCC, TBX21, TCF7, TDRD7, TENT4B, TENT5A, TFG, THAP11, TIA1, TIPARP, TLE4, TLR1, TLR3, TMEM120B, TMEM126B, TMEM140, TMEM204, TMEM62, TMX1, TNFAIP3, TNFSF10, TNFSF13B, TNFSF14, TNK2, TOB1, TOP1, TRA2A, TRAF3IP3, TRAFD1, TRANK1, TRIM14, TRIM21, TRIM22, TRIM25, TRIM26, TRIM38, TRIM5, TRIM56, TRMT112, TSC22D3, TTC39B, TUBA1A, TUBA1B, TUBA4A, TUBB, TUBB4B, TXK, TXNIP, UBE2I, UBE2L6, UBXN2A, USP1, USP15, USP18, USP25, USP42, VAMP2, VCPIP1, VMP1, VPS37B, WIPF1, WSB1, XAF1, XIAP, XRN1, YEATS2, YY1, ZBP1, ZBTB1, ZBTB25, ZBTB7A, ZC3HAV1, ZCCHC2, ZEB2, ZFP36L1, ZFP36L2, ZNF107, ZNF267, ZNFX1, ZNG1A

Column: mmc4.xlsx-DEGs_allPBMCs-All_PBMCs_1
Genes (1244): AAK1, ABCF1, ABHD17A, ABI3, ABLIM1, ACAP1, ACO1, ACTB, ADAR, AFF1, AGO2, AHI1, AHNAK, AIDA, AIP, AKAP7, AKNA, AKTIP, ALKBH7, ALPK1, ANAPC16, ANKFY1, ANKIB1, ANKRD11, ANKRD13D, ANKZF1, ANP32A, ANP32B, ANTKMT, ANXA1, ANXA2R, APBB1IP, APMAP, APOBEC3A, APOBEC3G, APOL1, APOL2, APOL3, APOL6, APOLD1, APRT, ARAP2, ARGLU1, ARHGAP25, ARHGAP30, ARHGAP45, ARHGAP5, ARHGAP9, ARHGDIB, ARHGEF3, ARID1A, ARID1B, ARID2, ARID4A, ARID4B, ARID5A, ARID5B, ARL2, ARL6IP1, ARL6IP5, ARL6IP6, ARLN, ARPC1B, ARRDC2, ASH1L, ATF3, ATF5, ATF7IP, ATP10A, ATP2B1, ATP2B4, ATP5F1D, ATP5IF1, ATP5MC3, ATP6V0E1, ATXN2, ATXN7, AZI2, B3GNT2, B4GALT1, B4GALT4, B4GALT5, BAG1, BARD1, BATF, BATF3, BAX, BAZ1A, BAZ1B, BBX, BCL11B, BCL2, BCL2L14, BCL9L, BIRC3, BLZF1, BMPR2, BNIP3L, BRCA2, BRK1, BRWD1, BST2, BTF3, BTF3L4, BTG1, BTG2, BTG3, BUB3, C12orf57, C16orf54, C19orf53, C1GALT1, C1orf162, C1orf56, C21orf91, C3AR1, C6orf62, C9orf78, CACNA1A, CACYBP, CALCOCO2, CALHM6, CALM1, CALM3, CALR, CAMK4, CAP1, CAPZA1, CAPZA2, CARD16, CASP1, CASP10, CASP3, CASP4, CASP7, CASP8, CAST, CBR1, CBX3, CCDC107, CCDC66, CCDC69, CCDC71L, CCL2, CCL4, CCL7, CCL8, CCM2, CCNDBP1, CCNL1, CCPG1, CCR1, CCR7, CCSAP, CCT3, CD164, CD247, CD27, CD274, CD28, CD2AP, CD300A, CD37, CD38, CD3D, CD3E, CD3G, CD47, CD48, CD52, CD53, CD63, CD68, CD69, CD7, CD79B, CD8A, CD8B, CDC42SE1, CDC73, CDK13, CDK17, CDK2AP2, CDKN1B, CEBPD, CELF2, CEP57, CEP78, CERK, CFLAR, CGAS, CGGBP1, CHCHD10, CHD2, CHD3, CHD4, CHI3L2, CHMP2B, CHMP5, CHMP7, CHST12, CISH, CKLF, CLEC2B, CLIC1, CLIC3, CLIP1, CLN3, CLPP, CMC2, CMPK2, CMTR1, CNBP, CNDP2, CNN2, CNP, CNPY2, CNPY3, CORO1A, COX14, COX17, COX4I1, COXFA4, COXFA4L3, CREBRF, CREM, CRIP1, CRIPT, CRYBG1, CSDE1, CSF2RB, CSK, CSNK1G1, CST7, CSTB, CTBS, CTDSP1, CTDSP2, CTSC, CTSS, CUL4B, CUTA, CX3CR1, CXCL10, CXCL11, CXCL8, CXCL9, CXCR4, CXXC5, CYBC1, CYLD, CYRIB, CYTH4, CYTIP, DAD1, DAPP1, DBI, DCK, DDT, DDX17, DDX18, DDX24, DDX3X, DDX6, DDX60, DDX60L, DEK, DENND1B, DENND4A, DENND5A, DERL1, DGKD, DGKZ, DGLUCY, DHRS7, DHX15, DHX36, DHX58, DIPK1A, DNAJA1, DNAJB6, DNAJC15, DNPH1, DOCK8, DOP1A, DRAM1, DRAP1, DSTN, DTNBP1, DTX3L, DUSP2, DUSP5, DYNLL1, DYNLT1, ECE1, ECH1, ECI2, EEF1B2, EEF1G, EEIG1, EFHD2, EFR3A, EHD1, EHD4, EIF1AY, EIF2AK2, EIF3G, EIF4A1, EIF4E3, EIF5A, ELF1, ELF2, ELK4, ELOB, EMB, EMC2, EMP3, ENDOD1, EPB41, EPM2AIP1, EPRS1, EPSTI1, ERAP2, ERICH3, ERP29, ESCO1, ETNK1, ETS1, ETS2, ETV6, ETV7, EVI2A, EVI2B, EVL, EXOC2, EXOSC9, F2R, FAM174C, FAM217B, FAM241A, FAM89B, FAS, FASLG, FAU, FBLN5, FBXO6, FBXO7, FCMR, FCRL3, FERMT3, FGD2, FGD3, FGFBP2, FGL2, FHL3, FKBP5, FMNL1, FMR1, FNBP1, FNDC3A, FRMD3, FRMD4B, FXYD5, FYN, FYTTD1, GABARAP, GABARAPL2, GADD45B, GALM, GAPDH, GATAD2A, GBP1, GBP2, GBP3, GBP4, GBP5, GCA, GCC2, GCH1, GCNT2, GIMAP4, GIMAP7, GIMAP8, GK, GK5, GLIPR2, GLRX, GLRX5, GLS, GLUL, GMCL1, GMPR, GNB4, GNG10, GNG5, GPBP1, GPR155, GPR171, GPR174, GPR180, GPSM3, GPX4, GRIP1, GRK2, GRK6, GSDMD, GSPT1, GSTK1, GSTP1, GTF2B, GTF3A, GTPBP1, GTPBP2, GUK1, GYPC, GZMM, H1-10, H1-2, H1-3, H1-4, H2AC19, H2AZ1, H2AZ2, H3-3A, H3-3B, H4C3, HAGH, HAPLN3, HAUS3, HCST, HDAC1, HDGF, HELB, HELZ2, HERC5, HERC6, HERPUD1, HERPUD2, HEXD, HIF1A, HINT1, HIVEP1, HIVEP2, HK1, HLA-DMB, HLA-E, HLA-F, HM13, HMGB1, HMGB2, HMGN1, HMGN2, HMOX2, HNRNPF, HNRNPH2, HNRNPLL, HNRNPU, HOPX, HP1BP3, HSH2D, HSP90B1, HSPA8, HSPD1, HSPE1, HSPH1, HYCC1, ICAM2, ID2, ID3, IDH2, IDH3A, IDI1, IDO1, IER3, IER5, IFI16, IFI30, IFI35, IFI44, IFI44L, IFI6, IFIH1, IFIT1, IFIT2, IFIT3, IFIT5, IFITM1, IFITM2, IFITM3, IFNG, IGFBP4, IK, IKZF1, IL15RA, IL16, IL1B, IL1RN, IL27RA, IL2RG, IL32, IL4I1, IL6ST, IL7R, IMP3, IPCEF1, IQGAP2, IRF2, IRF2BP2, IRF3, IRF4, IRF7, IRF8, IRF9, ISCU, ISG15, ISG20, ITGAL, ITM2A, ITPKB, ITPR1, JAK2, JAML, JMJD1C, JOSD1, JTB, JUN, KANSL1, KARS1, KBTBD2, KDM5B, KDM6A, KDM6B, KDSR, KIAA0040, KIF2A, KIFAP3, KLF13, KLF2, KLF3, KLF6, KLHL24, KLRC1, KLRC4, KLRD1, KLRG1, KLRK1, KMT2A, KPNA5, KPNB1, L3MBTL3, LACTB, LAG3, LAGE3, LAMP2, LAMP3, LAP3, LAPTM5, LASP1, LAT, LBH, LBR, LCK, LCP1, LDHB, LDLRAP1, LEF1, LEPROTL1, LFNG, LGALS3BP, LGALS8, LGALS9, LILRB1, LIMD2, LIME1, LMNB1, LMO2, LMO4, LNPEP, LPIN2, LRRFIP1, LSM10, LSM7, LTB, LY6E, LY9, LY96, LYAR, LYN, LYRM1, LYSMD2, LYZ, MAF, MAF1, MAL, MAML2, MAN1A1, MAP1LC3B, MAP2K2, MAP3K8, MAP4K4, MAP7D1, MAPRE2, MARCKS, MASTL, MAT2B, MAZ, MBNL1, MBP, MCL1, MCOLN2, ME2, MEAF6, METTL4, MFNG, MGAT4A, MIA3, MICOS10, MID1IP1, MIDEAS, MIER1, MIF, MKNK2, MKRN1, MLKL, MLLT6, MNDA, MOB1A, MOB3A, MORC3, MOV10, MPHOSPH8, MRFAP1, MRPL17, MRPL32, MRPL34, MRPL41, MRPL57, MRPS12, MRPS26, MRPS34, MRPS6, MSL3, MT-ND4L, MT2A, MTDH, MTERF4, MTG1, MTRFR, MVP, MX1, MX2, MXD1, MXD4, MXI1, MYBL1, MYCBP2, MYD88, MYH9, MYL12A, MYO1F, MZT2B, N4BP1, N4BP2L2, NAA38, NABP1, NACA, NAMPT, NAPA, NARF, NASP, NBN, NCF1, NCK1, NCOA3, NCOA7, NCOR2, NDST2, NDUFA12, NDUFA6, NDUFA9, NDUFB10, NDUFB7, NDUFS5, NDUFS8, NEXN, NF1, NFATC3, NFIL3, NFKB1, NFKB2, NFKBIZ, NHERF1, NIFK, NLRC3, NME2, NME3, NMI, NOP10, NOP56, NRDC, NRIP1, NSD1, NSD3, NT5C, NT5C3A, NUB1, NUCB2, NUCKS1, NUDCD1, NUMA1, OAS1, OAS2, OAS3, OASL, OAZ1, OCIAD2, ODF2L, OFD1, OGFR, OPTN, ORAI1, ORAI2, OTUD4, P2RY8, PA2G4, PABIR3, PAG1, PALM2AKAP2, PARK7, PARP1, PARP10, PARP11, PARP12, PARP14, PARP4, PARP8, PARP9, PASK, PBXIP1, PCGF5, PCID2, PCM1, PCNX4, PCSK7, PDE3B, PDE4B, PDE7A, PEBP1, PFN1, PGAP1, PGP, PHACTR4, PHF11, PHF20, PHF3, PI4K2B, PIK3AP1, PIK3IP1, PIK3R1, PIM1, PIM2, PITPNB, PJA2, PLAAT4, PLEKHA1, PLIN2, PLSCR1, PMAIP1, PML, PNKD, PNN, PNPT1, POGLUT3, POLD4, POLR2G, POLR2I, POLR2J3, POLR2L, POMP, POU2F2, PPA1, PPIA, PPIB, PPM1G, PPM1K, PPP1CA, PPP1CC, PPP1R14B, PPP1R2, PPP1R35, PPP2R2A, PRDM1, PRDX1, PRDX2, PRDX5, PRF1, PRKAG2, PRKAR2A, PRKCH, PRKD2, PRKX, PRMT1, PRPF38B, PRR5, PRRC2B, PSIP1, PSMA2, PSMA3, PSMA4, PSMA5, PSMA6, PSMA7, PSMB10, PSMB8, PSMB9, PTEN, PTGER4, PTGES3, PTK2B, PTMS, PTP4A2, PTPN1, PTPN12, PTPN2, PTPN22, PTPN7, PTPRA, PWWP3A, PYCARD, QKI, RAB11A, RAB11FIP1, RAB27A, RAB29, RAB3GAP1, RABAC1, RABGAP1L, RAC2, RACK1, RALB, RALBP1, RAP1A, RAPGEF6, RASGEF1B, RASGRP3, RASSF5, RB1, RBBP6, RBCK1, RBL2, RBM38, RBM43, RBM7, RBM8A, RBMS1, RBMX, RCSD1, REL, RERE, REST, REV3L, RFX3, RGCC, RGL1, RGS1, RGS10, RGS14, RHOF, RHOG, RIF1, RIGI, RIN2, RIPK1, RIPK2, RIPOR2, RNASEH2B, RNASEK, RNF125, RNF149, RNF166, RNF168, RNF19A, RNF19B, RNF213, RNF24, RNF44, RNF7, RPAP2, RPAP3, RPL10, RPL13, RPL14, RPL17, RPL18, RPL18A, RPL19, RPL26, RPL29, RPL3, RPL32, RPL41, RPL7A, RPL8, RPLP0, RPLP1, RPS10, RPS13, RPS14, RPS15, RPS18, RPS19, RPS19BP1, RPS2, RPS23, RPS25, RPS26, RPS27A, RPS27L, RPS3, RPS4X, RPS5, RPS6KA1, RPS6KA3, RPS6KA5, RPS7, RPS8, RPS9, RPSA, RSAD2, RSL1D1, RSRP1, RTCB, RTP4, S100A10, S100A4, S100A6, S1PR1, S1PR4, S1PR5, SACM1L, SAMD4A, SAMD9, SAMD9L, SAMHD1, SAMSN1, SARAF, SASH3, SAT1, SATB1, SBK1, SCARB2, SCLT1, SCML1, SCML4, SEC24D, SECISBP2L, SECTM1, SELENOW, SELPLG, SEPTIN6, SEPTIN7, SEPTIN9, SERINC5, SERP1, SERPINB1, SERPINB9, SESN3, SET, SETX, SF1, SFT2D2, SFXN1, SH2D1A, SH2D2A, SH3BGRL3, SH3GLB1, SHFL, SHISAL2A, SIDT1, SIPA1, SIVA1, SKP1, SLAMF6, SLAMF7, SLC18B1, SLC20A1, SLC25A28, SLC38A1, SLC38A2, SLC38A5, SLC39A10, SLC5A3, SLC71A1, SLFN12, SLFN12L, SLFN5, SMARCA5, SMC3, SMCHD1, SMDT1, SMG7, SNRPD2, SNRPD3, SNU13, SNX10, SNX6, SOBP, SOCS1, SOD1, SOD2, SORL1, SP100, SP110, SP140, SP140L, SPATA1, SPATA13, SPATS2L, SPEN, SPOCK2, SPPL2A, SPTBN1, SPTLC2, SQOR, SQSTM1, SRGAP2, SRGAP2C, SRP54, SRRM2, SRSF8, SRSF9, SSH2, SSNA1, SSR2, ST13, ST3GAL1, ST3GAL5, STAG2, STAP1, STAT1, STAT2, STAU1, STIM2, STING1, STK10, STK24, STK38, STK4, STMN1, STOM, STX11, STX16, STX17, STX7, SUB1, SUMO2, SUN2, SUPT3H, SYNE1, SYNE2, SYTL3, TAGLN2, TANK, TAOK3, TAP1, TAP2, TAPBP, TAPT1, TARBP1, TASL, TBC1D1, TBC1D10C, TBK1, TBL1XR1, TC2N, TCEAL8, TCEANC2, TCF4, TCF7, TCP11L2, TDRD7, TECR, TENT4A, TENT4B, TENT5A, TES, TESK2, TESPA1, TFEC, TFG, TGFBR1, TGFBR2, TGFBR3, TGOLN2, THAP11, THEM4, THYN1, TIA1, TINF2, TIPARP, TKT, TLE4, TLE5, TLK1, TLR3, TM9SF2, TMC6, TMEM120B, TMEM123, TMEM126B, TMEM134, TMEM140, TMEM160, TMEM204, TMEM229B, TMEM62, TMF1, TMSB10, TMX1, TNFAIP3, TNFAIP6, TNFAIP8, TNFRSF1B, TNFSF10, TNFSF13B, TNFSF14, TNIP1, TNK2, TNKS2, TNRC6C, TOB1, TOP1, TOP2B, TOR1AIP1, TP53, TPI1, TPP2, TRA2A, TRABD2A, TRADD, TRAF3IP3, TRAFD1, TRANK1, TRAPPC5, TRGC1, TRIM14, TRIM21, TRIM22, TRIM25, TRIM26, TRIM34, TRIM38, TRIM5, TRIM52, TRIM56, TRIM73, TRIM8, TRMT112, TSC22D3, TSHZ1, TSPAN14, TSPAN5, TTC3, TTC39B, TUBA1A, TUBA1B, TUBA4A, TUBB, TUBB4B, TUT4, TUT7, TWF2, TXN, TXNIP, TYMP, UBALD2, UBB, UBE2D2, UBE2D3, UBE2G1, UBE2I, UBE2L3, UBE2L6, UBE2M, UBE2S, UBQLN2, UBTF, UBXN2A, UCP2, UFC1, UNC93B1, UPF3A, UQCRH, USP15, USP18, USP25, USP3, USP42, USPL1, UTRN, VAMP2, VAMP5, VAMP8, VASP, VCPIP1, VMP1, VPS37B, WARS1, WASF2, WASHC4, WIPF1, WIPI2, WSB1, XAF1, XCL2, XIAP, XRN1, YBX1, YEATS2, YPEL3, YWHAZ, YY1, ZBP1, ZBTB1, ZBTB25, ZBTB7A, ZC3H4, ZC3HAV1, ZCCHC2, ZFAND6, ZFP36L1, ZFP36L2, ZMYND8, ZNF107, ZNF141, ZNF267, ZNF292, ZNF652, ZNF706, ZNFX1, ZNG1A, ZNG1B, ZNHIT1, ZNRF2
